Paper: PMC12019589
Gene lists read by software from the paper's tables and supplementary files (Rummagene). Names were converted to human gene symbols, whatever the organism studied; row order is not kept.

Column: 41598_2025_97931_MOESM1_ESM.xlsx-Table_S3-Unnamed_0
Genes (110): RAB28 IL4 SLC39A3 SFN BAMBI ATXN7L3B GHR FSHB EYA3 DTNBP1 PDYN GMPR DARS1 SNAI2 FGF2 LIN28A CD80 EDN1 CD52 PPIL3 DGAT1 TUBA4A TYRP1 INHA ZNF496 RORB ANXA2 CXCR4 SERPINC1 PON2 MEF2C ARL4A SLC25A33 CSF2 PRR15 IRF1 NIF3L1 SRP54 SLC11A1 MX1 PSMA6 LSM5 CRY2 IL3 IL12RB2 MX2 IFNAR2 NFKBIA IFNAR1 SOD1 IL13 CTLA4 DDX21 PRPF18 RELN BMAL1 PRKAG3 LAMC2 BMPR2 UBQLN1 PSIP1 NCR1 CDK1 FABP5 SRI PLAU CLDN1 OXT TDO2 ADRB3 TRA2A RACK1 CCL25 CD28 NFIB PROP1 TTPA LATS1 FGF7 TRPM7 IGFBP5 ELAVL1 GNG11 IL6 AKIRIN2 IGFBP7 GSK3B COQ3 CGA FABP4 KDR F2 BMPR1B CLOCK IL2 HEXA MCMDC2 SLC2A5 ITGB6 NUDT9 GLRX IDH1 CD247 FABP3 LEPR ARF5 CCL28 CXCL10 IL5 IL21

Column: 41598_2025_97931_MOESM1_ESM.xlsx-Table_S4-Table_S4_Genes_under_differencial_selection_between_East_Africa_and_North_Africa_sheep_breeds_as_identified_by_XP-EHH_method
Genes (120): FABP4 QRFP SLC39A3 TDO2 ZNF496 EDN1 CXCL10 CDK4 F2 HSD11B1 ELAVL1 PRR15 TUBA4A CD247 PPIL3 FTH1 MCMDC2 BMAL1 IL3 ARF5 CD28 RAB28 SLC11A1 MAP2K7 QPCT MX1 IRF6 RAB21 SLC25A33 OVGP1 CYP17A1 ARFRP1 CD80 ARL3 ARL4A KDR GSN ATP5PD FEN1 IGFBP5 TYRP1 EYA3 PANK2 CSF2 BCAT1 CYP2E1 PSIP1 CPT1A POLR2G COQ3 DTNBP1 CDK1 NCR1 SERPINC1 GMPR SLC25A17 BAMBI IFNAR1 TOB2 SOD1 REM1 NFIB SLC2A5 CTLA4 FGF2 FSHB ADORA3 SLC25A19 AANAT RETN IGFBP7 DGAT1 RGS4 NIF3L1 IRF1 MX2 RELN IL13 ZGPAT DDX21 IL4 PRPF18 STRADA PITX3 CPT1B PROP1 LSM5 OXT CCL7 FABP5 RACK1 IDH1 LIN28A HEXA ITGB6 GSK3B BMPR2 BCL2L1 CLOCK TEF CD52 TXNDC17 SLC39A1 IFNAR2 RABL2B ANXA2 SFN SRI IL5 SDHAF2 IL6 CRY2 PRKAG3 UBQLN1 PLAU SCGB1A1 CYGB CCL25 ATXN7L3B TRA2A

Column: 41598_2025_97931_MOESM1_ESM.xlsx-Table_S5-Table_S5_Genes_under_differencial_selection_between_East_Africa_and_European_sheep_breeds_as_identified_by_Rsb_method
Genes (236): ITGB2 CXCL10 AKIRIN2 VIP BMAL1 ALDH1A1 PLAU THRA IL15 FST SRI RELN MAPKAP1 CCL7 PMP22 FLT3LG OSGEPL1 PTGS2 MMP14 CRY1 TUBA4A IL12RB1 CD86 ARNT2 ANXA2 MAP2K7 ADIG SERPINC1 ATXN7L3B PSMA6 MYOD1 SDHAF2 FEN1 ADRB3 MYL11 TRHR GGTA1 CAV1 PHKG2 ST7 PIM1 RGS4 CGA DCT B2M MMP13 TES MET AK6 PRLHR NUDT9 TLR9 GABRB2 DTNBP1 IGFBP1 EIF3H DUOX2 GDI2 TAPBP CD28 SRSF3 SUCLA2 EEF1AKMT1 CPT1A PURA LCAT PDIA5 ACP5 IL10 GMPR CRYBB3 SLC39A7 MMP7 IRAK4 TXNDC17 ELAVL1 GNRHR LPL RAB5A ITGAL WNT2 BMPR1B SRP54 IL12A MYC CTTNBP2 PGD CYP17A1 TTR IL3 CNN1 MYD88 UBB EIF3M ARL5C CD53 UROD IGFBP4 CD1D COPS7B PRKAG3 CD247 SERPINB1 STX1B CTLA4 SLC25A11 IRF1 ABCG8 IGFBP3 SNAI2 CP SLIRP RPA1 KLF4 MLN ITGAV CR2 FCGR3A IL25 SERPINF1 CSF2 CD93 GET3 PITX3 RAB21 FSHB PSIP1 FBXL3 EGR1 SCGB3A2 CAV2 ICAM1 ARL3 CYP2E1 FCGRT RABGGTB IGFBP7 POLR2G GSN NCR1 RETN MED4 CD14 MED20 HSD11B1 IDO1 CFTR ITGAM IL13 CCL25 PPIL3 STRADA SLC2A5 YAP1 RAB8A FOXO3 IL5 PSPH SLC35A4 HTT BCL2L1 PYGB STAR ARF5 TIMP2 IFI30 GHSR NR1D1 LHB PRDX2 SS18L2 NIF3L1 CYGB ZDHHC7 SLC25A33 FCGR2B NFKBIA CORT ITM2B NPPA IRF6 PSMB8 FTH1 INHA ISG15 CDKN1A IL6 INSL3 LYZL4 ST3GAL4 GCG CCND3 MAPK14 EDNRA NUBP1 CAPN2 CNGB3 DNMT1 BMP4 LSM1 MED11 SCD5 NR5A2 ASZ1 SLC12A4 NPPB ANKRD1 FTO BMPR2 ITLN1 UBA52 KDR RPS3A VEGFA UGT2B7 SNRPA1 MAPK13 EIF3G GPX5 GLRX PUS1 GJB2 SFXN1 ITM2C AGTR1 ITGB6 IL4 RABL2B CYB5A REM1 DEGS1 KLK1 SCGB1A1 MSTN SLC30A7 AANAT

Column: 41598_2025_97931_MOESM1_ESM.xlsx-Table_S6-Table_S6_Genes_under_differencial_selection_between_East_Africa_and_European_sheep_breeds_as_identified_by_XP-EHH_method
Genes (262): FCGRT CYP17A1 IL12RB1 TRHR ARFRP1 CR2 SERPINB1 LIN28A IL1A NFKBIA OXT BMPR2 MED11 BCL2L1 PDIA5 COPS7B CDK5 RPSA RETN IL5 BMPR1B FLT3LG FCER1A CA11 CLOCK PUS1 SCD5 ABCG8 TTR SLC7A11 SST CTTNBP2 IFNAR2 PYGB KRT25 SNRPA1 ZDHHC7 FTO KRT27 SS18L2 AK1 CP RGS4 HTT TES TLR9 UBB NIF3L1 LYN PSIP1 CYTH2 RELN ATP5MC1 GDI2 FTH1 GHSR AANAT LYZL4 LHB IGFBP3 SLC35A4 LIPA B2M PHKG2 LPL STX1B MSTN SERPINF1 KCNS2 IL7 ZGPAT FEN1 SLC30A7 PSPH AGTR1 MMP7 MCMDC2 DEGS1 MLN IDO1 IL12A IL13 CAV2 BCO2 C1QA TP53 IGFBP7 MYD88 HSD11B1 SDHAF2 SCGB1A1 PRLHR KDR ITGB6 ARNT2 SLIRP STRADA IRF6 UROD ST7 GSK3B CPT1B SLC60A1 AHSG MEF2C ANKRD1 REN SRI RAB5A POLR2G IRF1 KLK1 ST6GAL1 IL10 MYL11 PURA ST3GAL4 ASZ1 PPIL3 ITGAM ACTB MX1 FBXL3 ATXN7L3B CAV1 CCND3 CYB5A IL18 SLC34A1 ADIPOQ CD86 ATP5PO PRKAG3 MAP2K7 IFNAR1 MX2 LCAT RAB8A LSM1 CCL25 TUBA4A RPA1 SLC25A38 SCGB3A2 INHA CYP2E1 RAC1 UBA52 GABRB2 ISG15 EEF1AKMT1 VDAC1 IGFBP4 CD1D ERP29 IRAK4 IL25 SFXN1 CXCL8 GET3 CD28 MYC RAB21 STAR CTSB PSMB8 CD52 CD14 RTP4 ALB GSN ARL5C PITX3 INSL3 IFI30 DUOX2 CGA TXNDC17 TLR5 IZUMO1 IL4 SNAI2 MYOD1 MED20 SUCLA2 SLC12A4 DGAT1 AKIRIN2 RABL2B PMP22 DCT MET CD93 ELAVL1 RABGGTB THRA WNT2 NR1D1 SLC39A3 CYGB SFN GCG TAPBP MMP13 MMP14 CFTR IL1B URM1 ANXA2 SRP54 SLC6A4 YAP1 DTNBP1 ITM2B BMAL1 SLC39A7 ID3 CD53 FOXO3 CPT1A AK6 B4GALNT2 IGFBP1 OSGEPL1 SLC25A11 PSMA6 SDR16C5 ITGAL ATG5 CRYBB3 PDYN ARL3 CNGB3 PLAUR PRDX2 AIMP2 LPO EGR1 GJB2 MED4 TXN TIMP2 GNRHR ITM2C IGFBP5 BMP4 ADIG VIP CTLA4 CD247 KLF4 IL15 CAPN2 NUDT9 NR5A2 TXNDC15 ADRB3 DBP NR3C1 ALDH1A1 ATP6V0C KRTAP1-3

Column: 41598_2025_97931_MOESM1_ESM.xlsx-Table_S7-Table_S7_Genes_under_differencial_selection_between_North_Africa_and_European_sheep_breeds_as_identified_by_Rsb_method
Genes (109): CXCR4 SCGB3A2 SLC34A1 AQP4 TRPM7 PDIA5 IRF6 ARL4A PROP1 ADORA3 TUBA4A GSK3B BMPR1B INHA APIP GGTA1 ADRB3 DARS1 ARL5A GSN ALDOB MEF2C CGA HEXA OVGP1 IFNAR2 CR2 ARF5 CD80 AIMP2 IGFBP5 TTPA EDN1 PEG10 TDO2 IL12RB2 IFNAR1 ATXN7L3B UBQLN1 SLC11A1 TRA2A DDX21 IL12A LCK RAB28 NFIB SLC25A33 RAC1 CLDN1 F2 LSM5 FGF2 NCR1 ZNF496 SLC24A5 DGAT1 MRC1 CD86 PRKAG3 SLC2A5 CRY2 LAMC2 OXT FABP5 COQ3 ALDH1A1 NUDT9 IL6 GABRB2 CCL28 SOD1 BMPR2 B4GALT7 AKIRIN2 PDYN KDR FSHB FABP3 CXCL10 RACK1 GHR CYP19A1 HSD11B1 IDH1 FABP4 CDK1 GCG CAST BMAL1 ACTB IL10 PON2 PSIP1 FBXL3 SLC30A7 PANK2 SERPINB1 CLOCK CTLA4 SNAI2 FGF7 RORB MCMDC2 LATS1 CRY1 CD28 EYA3 ABCG8 RELN

Column: 41598_2025_97931_MOESM1_ESM.xlsx-Table_S8-Table_S8_Genes_under_differencial_selection_between_North_Africa_and_European_sheep_breeds_as_identified_by_XP-EHH_method
Genes (129): PROP1 SERPINC1 RACK1 RORB KDR CXCL10 IL4 CD28 FABP4 TDO2 ARL4A TRPM7 COQ3 GSN SLC11A1 IZUMO1 GCG ARF5 IL13 CLDN1 TRA2A SLC24A5 PANK2 PDYN EDN1 SLC39A3 IFNAR2 URM1 SLC25A15 SLC30A7 LHB IRAK4 CAST SLC35A4 CCL28 IFNAR1 UBQLN1 CYTH2 AKIRIN2 ACTB IL12A DDX21 GGTA1 SCGB3A2 UBB SLC2A5 CLOCK ALDH1A1 FGF7 PURA PDIA5 ATP6V0C NCR1 SNAI2 IL6 CYP19A1 PTGS1 INHA ADRB3 RAB28 IRF6 HYAL2 IL10 PON2 B4GALT7 FABP5 AIMP2 PEG10 CRY2 BMAL1 GSK3B TEF FCGRT FOS FBXL3 CGA GNAI2 FSHB RAC1 DBP TOB2 SMPD1 ZNF496 LAMC2 CTLA4 CDK1 SLC25A33 KLF4 LATS1 CTTNBP2 CD80 FLT3LG SLC34A1 IDH1 GABRB2 ATF4 IGFBP5 RELN DGAT1 PMP22 BMPR1B CR2 SOD1 SLC25A20 SLC25A17 TLR5 SERPINB1 PRKAG3 APIP CAPN2 ABCG8 DEGS1 CRY1 AVPR1A CD14 OXT F2 TFAP2A ARFIP2 BMPR2 ILK ATXN7L3B CA11 AK1 HEXA HSD11B1 CD86 RHOA TUBA4A
